Gene lists read by software from the paper's tables and supplementary files (Rummagene). Names were converted to human gene symbols, whatever the organism studied; row order is not kept.

Genes (9): KRT1 KRT15 KRT18 KRT19 KRT25 KRT26 KRT31 KRT32 KRT36
Column: 203_2021_2580_MOESM1_ESM.docx-1-Patient_number
Caption: Supplementary file1 (DOCX 1095 kb)

Paper: PMC8590668
